Paper: PMC9547011
Gene lists read by software from the paper's tables and supplementary files (Rummagene). Names were converted to human gene symbols, whatever the organism studied; row order is not kept.

Column: 41598_2022_19360_MOESM2_ESM.xlsx-Table-S3_miRNA-Gene
Caption: (Supplementary Fig. 1A). For both gene expression and methylation, each experimental group (Supplementary Table **S1**)  Supplementary Information 2
Genes (30): DNAI4, GABRA2, SLC6A6, C1orf21, FUS, CDC42EP4, PRXL2A, BNIP3, UVSSA, MAPT, NEURL1, ATCAY, DBN1, PDE1B, HCN4, CACNG2, MAP2K1, PRKAR1B, KCNIP3, SLC2A3, LAMP5, GABRA1, ELAVL3, KCNAB1, MARCHF1, CALB1, B4GALT6, GFRA2, NSUN3, ELAVL4
